Paper: PMC11843609
Gene lists read by software from the paper's tables and supplementary files (Rummagene). Names were converted to human gene symbols, whatever the organism studied; row order is not kept.

Column: cn4c00782_si_001.pdf-0-Unnamed_4
Genes (7): RPS27 RPS23 RPS24 RPS5 RPS16 RPS20 FAU
